Paper: PMC9727177
Source: Rummagene, which extracts columns of genes from supplementary tables. Genes are given as human symbols even where the study used another organism, and not in the table's order.

Column: DataSheet1.docx-2-Potential_Targeting
Caption: Click here for additional data file
Genes (150): ABCB1 ABCC1 ABCG2 ACHE ACP1 ADORA1 ADORA2A ADRA2A ADRA2C AKR1A1 AKR1B1 AKR1B10 AKR1C1 AKR1C2 AKR1C3 AKR1C4 AKT1 ALDH2 ALK ALOX12 ALOX15 ALOX5 APEX1 APP AR AURKB AVPR2 AXL BACE1 CA1 CA12 CA13 CA14 CA2 CA3 CA4 CA5A CA5B CA6 CA7 CA9 CACNA2D1 CAMK2B CBR1 CCNB3 CDC25B CDK1 CDK5R1 CDK6 CFTR CHRNA7 CSNK2A1 CXCR1 CYP17A1 CYP19A1 CYP1A2 CYP1B1 CYP51A1 DAPK1 DRD4 EGFR EP300 ESR1 ESR2 ESRRA ESRRB F2 FAAH FABP1 FABP2 FABP3 FABP4 FABP5 FFAR1 FGF1 FGF2 FLT3 FUT7 GLO1 GPR35 GSK3B HMGCR HPSE HSD11B1 HSD17B1 HSD17B2 HTR2A HTR2C IGF1R IL2 INSR KDM4E KDR MAOA MAPT MET MGAM MMP12 MMP13 MMP2 MMP3 MMP9 MPO MYLK NEK2 NEK6 NMUR2 NOX4 NPC1L1 NQO2 NR1H3 NUAK1 ODC1 PDE4D PDE5A PIK3CG PIK3R1 PIM1 PKN1 PLA2G1B PLK1 POLB PPARA PPARD PPARG PSEN2 PTGES PTGS1 PTGS2 PTK2 PTPN1 PTPN2 PTPRF PYGL RORC RPS6KA3 SHBG SRC SREBF2 SYK TBXAS1 TERT TLR9 TNF TNKS TNKS2 TOP2A TTR VEGFA XDH
